Paper: PMC5248474
Source: Rummagene, which extracts columns of genes from supplementary tables. Genes are given as human symbols even where the study used another organism, and not in the table's order.

Column: 12885_2017_3059_MOESM1_ESM.xlsx-Sheet1-Unnamed_4
Genes (15): KRAS, NOTCH2, EP300, ARID1A, CREBBP, TP53, KMT2D, RASA1, TSC1, COBL, ARID2, MET, FGFR2, TSC2, PIK3CA
